Paper: PMC10082194
Gene lists read by software from the paper's tables and supplementary files (Rummagene). Names were converted to human gene symbols, whatever the organism studied; row order is not kept.

Column: 41467_2023_37537_MOESM6_ESM.xlsx-Feuil1-Supplementary_data_4_cancer_gene_census_CGC_gene_lists_used_for_filtering_of_whole_exome_and_RNA_sequencing_data
Caption: list was then filtered for genes included in the Cosmic Cancer gene census list (v8**4**)  Supplementary Data 4
Genes (239): A1CF, ABI1, ABL1, ABL2, ACKR3, ACSL3, ACSL6, ACVR1, ACVR2A, AFF1, AFF3, AFF4, AKAP9, AKT1, AKT2, AKT3, ALDH2, ALK, AMER1, ANK1, APC, APOBEC3B, AR, ARAF, ARHGAP26, ARHGAP5, ARHGEF10, ARHGEF10L, CARD11, CARS1, CASP3, CASP8, CASP9, CBFA2T3, CBFB, CBL, CBLB, CBLC, CCDC6, CCNB1IP1, CCNC, CCND1, CCND2, CCND3, CCNE1, CCR4, CCR7, CD209, CD274, CD28, CD74, CD79A, CD79B, CDC73, CDH1, CDH10, CDH11, CDH17, CDK12, CDK4, CDK6, CDKN1A, CDKN1B, CDKN2A, CDKN2C, CDX2, CEBPA, CEP89, CHCHD7, CHD2, CHD4, CHEK2, CHIC2, CHST11, CIC, CIITA, CLIP1, CLP1, CLTC, CLTCL1, CNBD1, CNBP, CNOT3, CNTNAP2, CNTRL, COL1A1, COL2A1, COL3A1, COX6C, CPEB3, CREB1, CREB3L1, CREB3L2, CREBBP, CRLF2, CRNKL1, CRTC1, CRTC3, HLA-A, HLF, HMGA1, HMGA2, HNF1A, HNRNPA2B1, HOOK3, HOXA11, HOXA13, HOXA9, HOXC11, HOXC13, HOXD11, HOXD13, HRAS, HSP90AA1, HSP90AB1, ID3, IDH1, IDH2, IGF2BP2, IGH, IGK, IGL, IKBKB, IKZF1, IL2, IL21R, IL6ST, IL7R, IRF4, IRS4, ISX, ITGAV, ITK, JAK1, JAK2, JAK3, JAZF1, JUN, KAT6A, KAT6B, KAT7, KCNJ5, KDM5A, KDM5C, KDM6A, KDR, KDSR, KEAP1, KIAA1549, KIF5B, KIT, KLF4, KLF6, KLK2, KMT2A, KMT2C, KMT2D, KNL1, KNSTRN, KRAS, KTN1, LARP4B, LASP1, LCK, LCP1, LEF1, LEPROTL1, LHFPL6, PPFIBP1, PPM1D, PPP2R1A, PPP6C, PRCC, PRDM1, PRDM16, PRDM2, PREX2, PRF1, PRKACA, PRKAR1A, PRKCB, PRPF40B, PRRX1, PSIP1, PTCH1, PTEN, PTK6, PTPN11, PTPN13, PTPN6, PTPRB, PTPRC, PTPRD, PTPRK, PTPRT, PWWP2A, QKI, RABEP1, RAC1, RAD17, RAD21, RAD51B, RAF1, RALGDS, RANBP2, RAP1GDS1, RARA, RB1, RBM10, RBM15, RECQL4, REL, RET, RFWD3, RGPD3, RGS7, RHOA, RHOH, RMI2, RNF213, RNF43, ROBO2, ROS1, RPL10, RPL22, RPL5, RPN1, RSPO2, RSPO3, RUNX1, RUNX1T1, S100A7, SALL4, SBDS, SDC4, SDHA, SDHAF2, SHTN1, SNX29

Column: 41467_2023_37537_MOESM6_ESM.xlsx-Feuil1-Unnamed_1
Caption: list was then filtered for genes included in the Cosmic Cancer gene census list (v8**4**)  Supplementary Data 4
Genes (232): A1CF, ABI1, ABL1, ABL2, ACKR3, ACSL3, ACSL6, ACVR1, ACVR2A, AFF1, AFF3, AFF4, AKAP9, AKT1, AKT2, AKT3, ALDH2, ALK, AMER1, ANK1, APC, APOBEC3B, AR, ARAF, ARHGAP26, ARHGAP5, ARHGEF10, ARHGEF10L, CARD11, CARS1, CASP3, CASP8, CASP9, CBFA2T3, CBFB, CBL, CBLB, CBLC, CCDC6, CCNB1IP1, CCNC, CCND1, CCND2, CCND3, CCNE1, CCR4, CCR7, CD209, CD274, CD28, CD74, CD79A, CD79B, CDH10, CDH11, CDH17, CDK12, CDK4, CDK6, CDKN1A, CDKN1B, CDKN2A, CDKN2C, CDX2, CEBPA, CEP89, CHCHD7, CHD2, CHEK2, CHIC2, CHST11, CIC, CIITA, CLIP1, CLP1, CLTC, CLTCL1, CNBD1, CNBP, CNOT3, CNTNAP2, CNTRL, COL1A1, COL2A1, COL3A1, COX6C, CPEB3, CREB1, CREB3L1, CREB3L2, CREBBP, CRLF2, CRNKL1, CRTC1, CRTC3, HLA-A, HLF, HMGA1, HMGA2, HNF1A, HNRNPA2B1, HOOK3, HOXA11, HOXA13, HOXA9, HOXC11, HOXC13, HOXD11, HOXD13, HRAS, HSP90AA1, HSP90AB1, ID3, IDH1, IDH2, IGF2BP2, IKBKB, IKZF1, IL2, IL21R, IL6ST, IL7R, IRF4, IRS4, ISX, ITGAV, ITK, JAK1, JAK2, JAK3, JAZF1, KAT6A, KAT6B, KAT7, KCNJ5, KDM5A, KDM5C, KDM6A, KDR, KDSR, KEAP1, KIAA1549, KIF5B, KIT, KLF3, KLF6, KLK2, KMT2A, KMT2C, KMT2D, KNL1, KNSTRN, KRAS, KTN1, LARP4B, LASP1, LCK, LCP1, LEF1, LEPROTL1, LHFPL3, NT5E, PPFIBP1, PPM1D, PPP2R1A, PPP6C, PRCC, PRDM1, PRDM16, PRDM2, PREX2, PRF1, PRKACA, PRKAR1A, PRKCB, PRPF40B, PRRX1, PSIP1, PTCH1, PTEN, PTK6, PTPN13, PTPN6, PTPRB, PTPRC, PTPRD, PTPRK, PTPRT, PWWP2A, QKI, RABEP1, RAD1, RAD17, RAD21, RAD51B, RAF1, RALGDS, RANBP2, RAP1GDS1, RARA, RB1, RBM10, RBM15, RECQL4, REL, RET, RFWD3, RGPD3, RGS7, RHOA, RHOH, RMI2, RNF213, RNF43, ROBO2, ROS1, RPL10, RPL22, RPL5, RPN1, RSPO2, RSPO3, RUNX1, RUNX1T1, S100A7, SALL4, SBDS, SDC4, SDHA, SDHAF2, SHTN1, SNX29

Column: 41467_2023_37537_MOESM6_ESM.xlsx-Feuil1-Unnamed_4
Caption: list was then filtered for genes included in the Cosmic Cancer gene census list (v8**4**)  Supplementary Data 4
Genes (234): AFDN, ARHGEF12, ARID1A, ARID1B, ARID2, ARNT, ASPSCR1, ASXL1, ASXL2, ATF1, ATIC, ATM, ATP1A1, ATP2B3, ATR, ATRX, AXIN1, AXIN2, B2M, BAP1, BARD1, BAX, BAZ1A, BCL10, BCL11A, BCL11B, BCL2, BCL2L12, BCL3, CSF1R, CSF3R, CSMD3, CTCF, CTNNA2, CTNNB1, CTNND1, CTNND2, CUL3, CUX1, CXCR4, CYLD, CYP2C8, CYSLTR2, DAXX, DCAF12L2, DCC, DCTN1, DDB2, DDIT3, DDR2, DDX10, DDX3X, DDX5, DDX6, DEK, DGCR8, DICER1, DNAJB1, DNM2, DNMT3A, DROSHA, EBF1, ECT2L, EED, EGFR, EIF1AX, EIF3E, EIF4A2, ELF3, ELF4, ELK4, ELL, ELN, EML4, EP300, EPAS1, EPHA3, EPHA7, EPS15, ERBB2, ERBB3, ERBB4, ERC1, ERCC2, ERCC3, ERCC4, ERCC5, ERG, ESR1, ETNK1, ETV1, ETV4, ETV5, ETV6, EWSR1, EXT1, EXT2, EZH2, EZR, LIFR, LMNA, LMO1, LMO2, LPP, LRIG3, LRP1B, LSM14A, LYL1, LZTR1, MAF, MAFB, MALT1, MAML2, MAP2K1, MAP2K2, MAP2K4, MAP3K1, MAP3K13, MAPK1, MAX, MB21D2, MDM2, MDM4, MECOM, MED12, MEN1, MET, MGMT, MITF, MLF1, MLH1, MLLT1, MLLT10, MLLT11, MLLT3, MLLT6, MN1, MNX1, MPL, MRTFA, MSH2, MSH6, MSI2, MSN, MTCP1, MTOR, MUC1, MUC16, MUC4, MUTYH, MYB, MYC, MYCL, MYCN, MYD88, MYH11, MYH9, MYO5A, MYOD1, N4BP2, NAB2, NACA, NBEA, NBN, NCKIPSD, NCOA1, NCOA2, SDHB, SDHC, SDHD, SET, SETBP1, SETD1B, SETD2, SF3B1, SFPQ, SFRP4, SGK1, SH2B3, SH3GL1, SIRPA, SIX1, SIX2, SKI, SLC34A2, SLC45A3, SMAD2, SMAD3, SMAD4, SMARCA4, SMARCB1, SMARCD1, SMARCE1, SMC1A, SMO, SND1, SOCS1, SOX2, SOX21, SPECC1, SPEN, SPOP, SRC, SRGAP3, SRSF2, SRSF3, SS18, SS18L1, SSX1, SSX2, SSX4, STAG1, STAG2, STAT3, STAT5B, STAT6, STIL, STK11, STRN, SUFU, SUZ12, SYK, TAF15, TAL1, TAL2, TBL1XR1, TBX3, TCEA1, TCF12, TCF3, TCF7L2, TCL1A, TEC, TERT

Column: 41467_2023_37537_MOESM6_ESM.xlsx-Feuil1-Unnamed_5
Caption: list was then filtered for genes included in the Cosmic Cancer gene census list (v8**4**)  Supplementary Data 4
Genes (230): AFDN, ARHGEF12, ARID1A, ARID1B, ARID2, ARNT, ASXL1, ASXL2, ATF1, ATIC, ATM, ATP1A1, ATP2B3, ATR, ATRX, AXIN1, AXIN2, B2M, BAP1, BARD1, BAX, BAZ1A, BCL10, BCL11A, BCL11B, BCL2, BCL3, CSF1R, CSF3R, CSMD3, CTNNA2, CTNNB1, CTNND1, CTNND2, CUL3, CUX1, CXCR4, CYLD, CYP2C8, CYSLTR2, DAXX, DCAF12L2, DCC, DCTN1, DDIT3, DDR2, DDX10, DDX3X, DDX5, DDX6, DEK, DGCR8, DICER1, DNAJB1, DNM2, DNMT3A, DROSHA, EBF1, ECT2L, EED, EGFR, EIF3E, EIF4A2, ELF3, ELF4, ELK4, ELL, ELN, EML4, EP300, EPAS1, EPHA3, EPHA7, EPS15, ERBB2, ERBB3, ERBB4, ERC1, ERCC2, ERCC3, ERCC4, ERCC5, ERG, ESR1, ETNK1, ETV1, ETV4, ETV5, ETV6, EWSR1, EXT1, EXT2, EZH2, EZR, LIFR, LMNA, LMO1, LMO2, LPP, LRP1B, LSM14A, LYL1, LZTR1, MAF, MAFB, MALT1, MAML2, MAP2K1, MAP2K2, MAP2K4, MAP3K1, MAP3K13, MAPK1, MAX, MB21D2, MDM2, MDM4, MECOM, MED12, MEN1, MET, MGMT, MITF, MLF1, MLH1, MLLT1, MLLT10, MLLT11, MLLT3, MLLT6, MN1, MNX1, MPL, MRTFA, MSH2, MSH6, MSI2, MSN, MTCP1, MTOR, MUC1, MUC16, MUC4, MUTYH, MYB, MYC, MYCL, MYCN, MYD88, MYH11, MYH9, MYO5A, MYOD1, N4BP2, NAB2, NACA, NBEA, NBN, NCKIPSD, NCOA1, NCOA2, SDHB, SDHC, SDHD, SEPTIN5, SEPTIN6, SEPTIN9, SET, SETBP1, SETD1B, SETD2, SF3B1, SFPQ, SFRP4, SGK1, SH2B3, SH3GL1, SIRPA, SIX1, SIX2, SKI, SLC34A2, SLC45A3, SMAD2, SMAD3, SMAD4, SMARCA4, SMARCB1, SMARCD1, SMARCE1, SMC1A, SMO, SND1, SOCS1, SOX2, SOX21, SPECC1, SPEN, SPOP, SRC, SRGAP3, SRSF2, SRSF3, SS18, SS18L1, SSX1, SSX2, SSX4, STAG1, STAG2, STAG3, STAT5B, STAT6, STIL, STK11, STRN, SUFU, SYK, TAF15, TAL1, TAL2, TBL1XR1, TBX3, TCEA1, TCF12, TCF3, TCF7L2, TCL1A, TEC, TERT

Column: 41467_2023_37537_MOESM6_ESM.xlsx-Feuil1-Unnamed_8
Caption: list was then filtered for genes included in the Cosmic Cancer gene census list (v8**4**)  Supplementary Data 4
Genes (239): BCL6, BCL7A, BCL9, BCL9L, BCLAF1, BCOR, BCORL1, BCR, BIRC3, BIRC6, BLM, BMP5, BMPR1A, BRAF, BRCA1, BRCA2, BRD3, BRD4, BRIP1, BTG1, BTK, BUB1B, CACNA1D, CALR, CAMTA1, CANT1, CEP43, FAM131B, FAM135B, FAM47C, FANCA, FANCC, FANCD2, FANCE, FANCF, FANCG, FAS, FAT1, FAT3, FAT4, FBLN2, FBXO11, FBXW7, FCGR2B, FCRL4, FEN1, FES, FEV, FGFR1, FGFR2, FGFR3, FGFR4, FH, FHIT, FIP1L1, FKBP9, FLCN, FLI1, FLNA, FLT3, FLT4, FNBP1, FOXA1, FOXL2, FOXO1, FOXO3, FOXO4, FOXP1, FOXR1, FSTL3, FUBP1, FUS, GAS7, GATA1, GATA2, GATA3, GLI1, GMPS, GNA11, GNAQ, GNAS, GOLGA5, GOPC, GPC3, GPC5, GPHN, GRIN2A, GRM3, H3-3A, H3-3B, H3C2, H4C9, HERPUD1, HEY1, HIF1A, HIP1, NCOA4, NCOR1, NCOR2, NDRG1, NF1, NF2, NFATC2, NFE2L2, NFIB, NFKB2, NFKBIE, NIN, NKX2-1, NONO, NOTCH1, NOTCH2, NPM1, NR4A3, NRAS, NRG1, NSD1, NSD2, NSD3, NT5C2, NTHL1, NTRK1, NTRK3, NUMA1, NUP214, NUP98, NUTM1, NUTM2A, NUTM2B, OLIG2, OMD, P2RY8, PABPC1, PAFAH1B2, PALB2, PATZ1, PAX3, PAX5, PAX7, PAX8, PBRM1, PBX1, PCBP1, PCM1, PDCD1LG2, PDE4DIP, PDGFB, PDGFRA, PDGFRB, PER1, PHF6, PHOX2B, PICALM, PIERCE2, PIK3CA, PIK3CB, PIK3R1, PIM1, PLAG1, PLCG1, PML, PMS1, PMS2, POLD1, POLE, POLG, POLQ, POT1, POU2AF1, POU5F1, PPARG, TENT5C, TET1, TET2, TFE3, TFEB, TFG, TFPT, TFRC, TGFBR2, THRAP3, TLX1, TLX3, TMEM127, TMPRSS2, TNC, TNFAIP3, TNFRSF14, TNFRSF17, TOP1, TP53, TP63, TPM3, TPM4, TPR, TRA, TRAF7, TRB, TRD, TRIM24, TRIM27, TRIM33, TRIP11, TRRAP, TSC1, TSC2, TSHR, U2AF1, UBR5, USP44, USP6, USP8, VAV1, VHL, VTI1A, WAS, WDCP, WIF1, WNK2, WRN, WT1, WWTR1, XPA, XPC, XPO1, YWHAE, ZBTB16, ZCCHC8, ZEB1, ZFHX3, ZMYM2, ZMYM3, ZNF331, ZNF384, ZNF429, ZNF479, ZNF521, ZNRF3, ZRSR2

Column: 41467_2023_37537_MOESM6_ESM.xlsx-Feuil1-Unnamed_9
Caption: list was then filtered for genes included in the Cosmic Cancer gene census list (v8**4**)  Supplementary Data 4
Genes (230): BCL6, BCL7A, BCL9, BCL9L, BCLAF1, BCOR, BCORL1, BCR, BIRC3, BIRC6, BLM, BMP5, BMPR1A, BRAF, BRCA1, BRCA2, BRD3, BRD4, BRIP1, BTG1, BTK, BUB1B, CACNA1D, CALR, CAMTA1, CANT1, CEP43, FAM131B, FAM135B, FAM47C, FANCA, FANCC, FANCD2, FANCE, FANCF, FANCG, FAT1, FAT3, FAT4, FBLN2, FBXO11, FBXW7, FCGR2B, FCRL4, FEN1, FES, FEV, FGFR1, FGFR3, FGFR4, FH, FHIT, FIP1L1, FKBP9, FLCN, FLI1, FLNA, FLT3, FLT4, FNBP1, FOXA1, FOXL2, FOXO1, FOXO3, FOXP1, FOXR1, FSTL3, FUBP1, FUS, GAS7, GATA1, GATA2, GATA3, GLI1, GMPS, GNA11, GNAQ, GNAS, GOLGA5, GOPC, GPC3, GPC5, GPHN, GRIN2A, GRM3, H3-3A, H3-3B, H4C9, HERPUD1, HEY1, HIF1A, HIP1, NCOA4, NCOR1, NCOR2, NDRG1, NF1, NF2, NFATC2, NFE2L2, NFIB, NFKB2, NFKBIE, NIN, NKX2-1, NONO, NOTCH1, NOTCH2, NPM1, NR4A3, NRAS, NRG1, NSD1, NSD2, NSD3, NT5C2, NTHL1, NTRK1, NTRK3, NUMA1, NUP214, NUP98, NUTM1, NUTM2A, NUTM2B, OLIG2, OMD, P2RY8, PABPC1, PAFAH1B2, PALB2, PATZ1, PAX3, PAX5, PAX7, PAX8, PBRM1, PBX1, PCBP1, PCM1, PDCD1LG2, PDE4DIP, PDGFB, PDGFRA, PDGFRB, PER1, PHF6, PHOX2B, PICALM, PIERCE2, PIK3CA, PIK3CB, PIK3R1, PIM1, PLAG1, PLCG1, PML, PMS1, PMS2, POLD1, POLE, POLG, POT1, POU2AF1, POU5F1, PPARG, TENT5C, TET1, TET2, TFE3, TFEB, TFG, TFRC, TGFBR2, THRAP3, TLX1, TLX3, TMEM127, TMPRSS2, TNC, TNFAIP3, TNFRSF14, TNFRSF17, TOP1, TP53, TP63, TPM3, TPM4, TPR, TRAF7, TRIM24, TRIM27, TRIM33, TRIP11, TRRAP, TSC1, TSC2, TSHR, U2AF1, UBR5, USP44, USP6, USP8, VAV1, VHL, VTI1A, WAS, WDCP, WIF1, WNK2, WRN, WT1, WWTR1, XPA, XPC, XPO1, YWHAE, ZBTB16, ZCCHC8, ZEB1, ZFHX3, ZMYM3, ZMYM5, ZNF331, ZNF384, ZNF429, ZNF479, ZNF521, ZNRF3, ZRSR2

Column: 41467_2023_37537_MOESM7_ESM.xlsx-Feuil1-Supplementary_Data_5_DNA_damage_repair_DDR_gene_lists_used_for_filtering_of_whole_exome_and_RNA_sequencing_data
Caption: filtered against a list of genes implicated in DNA damage response (DDR) (Supplementary Data **5**)  Supplementary Data 5
Genes (288): ABCG5, ABL1, ABRAXAS1, ACD, ACHE, ACTL6A, ACTR2, ACTR3, ACTR5, ACTR8, ACVRL1, ADIRF, AEN, AICDA, AIPL1, AKT2, ALAD, ALKBH1, ALKBH2, ALKBH3, ALKBH5, ALYREF, ANKLE1, ANKRD17, ANXA1, AP5S1, AP5Z1, APBB1, APEX1, APEX2, APLF, APOBEC1, APTX, AQP1, AQR, ARID3A, ARPC1A, ARPC2, ARPC3, ARPC4, ARPC5, ASCC1, ASCC2, ASCC3, ASF1A, ASTE1, ATAD5, ATF1, ATF2, ATF4, ATG7, ATM, ATP23, ATR, ATRIP, ATRX, ATXN3, CXCL10, CYBA, CYP2R1, CYREN, DACH1, DBF4, DBF4B, DCLRE1A, DCLRE1B, DCLRE1C, DCUN1D3, DDB1, DDB2, DDX1, DDX11, DDX39B, DEK, DHX36, DHX9, DMAP1, DMC1, DNA2, DNAJA3, DNAJC2, DNM2, DNMT3A, DNMT3B, DONSON, DOT1L, DSCC1, DTD1, DTL, DTX3L, DUT, E2F1, E2F4, E2F7, E2F8, E4F1, ECT2, EEF1D, EEPD1, EGFR, EGR1, EHMT2, EID3, EIF2AK4, EIF2S1, ELK1, EME1, EME2, EMSY, ENDOV, ENPP7, EP300, EPC2, ERCC1, ERCC2, ERCC3, ERCC4, ERCC5, ERCC6, ERCC6L2, ERCC8, EREG, ESCO1, ESCO2, ETAA1, EXD2, EXO1, LTO1, LZIC, MAD2L2, MAGEF1, MAP2K4, MAP3K20, MAPK13, MAPK14, MARF1, MAS1, MBD4, MC1R, MCIDAS, MCM10, MCM2, MCM3, MCM4, MCM5, MCM6, MCM7, MCM8, MCM9, MCMBP, MCMDC2, MCRS1, MDC1, MDM2, MDM4, MEIOB, MEIOC, MEN1, METAP1, METAP2, METTL3, MFAP4, MGME1, MGMT, MLH1, MLH3, MME, MMS19, MMS22L, MNAT1, MORF4L1, MORF4L2, MPG, MRE11, MRNIP, MSH2, MSH3, MSH4, MSH5, MSH6, MTA1, MUC1, MUS81, MUTYH, MYC, NABP1, NABP2, NAMPT, NAP1L1, NASP, NBN, NCOA6, NEDD4, NEIL1, NEIL2, NEIL3, PTPRK, PTTG1, PURA, RAC1, RAD1, RAD17, RAD18, RAD21, RAD21L1, RAD23A, RAD23B, RAD50, RAD51, RAD51AP1, RAD51B, RAD51C, RAD51D, RAD52, RAD54B, RAD54L, RAD9A, RAD9B, RADX, RBBP4, RBBP6, RBBP7, RBBP8, RBL2, RBM14, RBM17, RBMS1, RBX1, RCHY1, RDH11, REC8, RECQL, RECQL4, RECQL5, REPIN1, REV1, REV3L, RFC1, RFC2, RFC3, RFC4, RFC5, RFWD3, RGCC, RGR, RHBDD1, RHNO1, RHO, RHOB, RIF1, RINT1, RMI1, RMI2, RNASEH2A, RNASEH2B, RNF111, RNF113A, RNF138, RNF168, RNF169, RNF8, RP1, RPA1, RPA2, STAR, UBA52, UBB, UBC, UBE2A, UBE2B, UBE2D3, UBE2L6, UBE2N, UBE2NL, UBE2T, UBE2U, UBE2V1, UBE2V2, UBE2W, UBR5, UCHL5, UCN, UFD1, UHRF1, UIMC1, UNG, UPF1, USP1

Column: 41467_2023_37537_MOESM7_ESM.xlsx-Feuil1-Unnamed_1
Caption: filtered against a list of genes implicated in DNA damage response (DDR) (Supplementary Data **5**)  Supplementary Data 5
Genes (271): ABCG5, ABL1, ABRAXAS1, ACD, ACHE, ACTL6A, ACTR2, ACTR3, ACTR5, ACTR8, ACVRL1, ADIRF, AEN, AICDA, AIPL1, AKT2, ALAD, ALKBH1, ALKBH2, ALKBH3, ALKBH5, ALYREF, ANKLE1, ANKRD17, ANXA1, AP5S1, AP5Z1, APBB1, APEX1, APEX2, APLF, APOBEC1, APTX, AQP1, AQR, ARID3A, ARPC1A, ARPC2, ARPC3, ARPC4, ARPC5, ASCC1, ASCC2, ASCC3, ASF1A, ASTE1, ATAD5, ATF1, ATF2, ATF4, ATG7, ATM, ATP23, ATR, ATRIP, ATRX, ATXN3, CXCL10, CYBA, CYP2R1, CYREN, DACH1, DBF4, DBF4B, DCLRE1A, DCLRE1B, DCLRE1C, DCUN1D3, DDB1, DDX1, DDX11, DDX19B, DEK, DHX36, DMAP1, DMC1, DNA2, DNAJA3, DNAJC2, DNM2, DNMT3A, DNMT3B, DONSON, DOT1L, DSCC1, DTD1, DTL, DTX3L, DUT, E2F1, E2F4, E2F7, E2F8, E4F1, ECT2, EEF1D, EEPD1, EGFR, EHMT2, EID3, EIF2AK4, EIF2S1, ELK1, EME1, EME2, EMSY, ENDOV, ENPP7, EP300, EPC2, ERCC2, ERCC3, ERCC4, ERCC5, ERCC6, ERCC6L2, ERCC8, EREG, ESCO2, ETAA1, EXD2, EXO1, LTO1, LZIC, MAD2L2, MAGEF1, MAP2K4, MAP3K20, MAPK13, MAPK14, MARF1, MAS1, MBD4, MC1R, MCIDAS, MCM10, MCM2, MCM3, MCM4, MCM5, MCM6, MCM7, MCM8, MCM9, MCMBP, MCRS1, MDM2, MDM4, MEIOB, MEIOC, MEN1, METAP1, METAP2, METTL3, MFAP4, MGME1, MGMT, MLH1, MLH3, MME, MMS19, MMS22L, MNAT1, MORF4L1, MORF4L2, MPG, MRE11, MRNIP, MSH2, MSH3, MSH4, MSH5, MSH6, MUC1, MUS81, MUTYH, MYC, NABP1, NAMPT, NAP1L1, NBN, NCOA6, NEDD4, NEIL1, NEIL3, PTPRK, PTTG1, PURA, RAC1, RAD1, RAD17, RAD18, RAD21, RAD21L1, RAD23B, RAD50, RAD51, RAD51AP1, RAD51B, RAD51C, RAD51D, RAD54B, RAD9A, RAD9B, RADX, RBBP4, RBBP6, RBBP7, RBL2, RBM14, RBM17, RBMS1, RBX1, RCHY1, RDH11, REC8, RECQL, RECQL4, RECQL5, REPIN1, REV1, REV3L, RFC1, RFC3, RFC4, RFC5, RFWD3, RGCC, RGR, RHBDD1, RHNO1, RHO, RHOB, RIF1, RMI1, RMI2, RNASEH2A, RNASEH2B, RNF111, RNF113A, RNF138, RNF168, RNF169, RNF8, RP1, RPA1, RPA2, STAR, UBA52, UBB, UBC, UBE2A, UBE2B, UBE2D3, UBE2L6, UBE2N, UBE2NL, UBE2U, UBE2V1, UBE2V2, UBE2W, UBR5, UCHL5, UCN, UFD1, UHRF1, UIMC1, UNG, UPF1, USP1, XNDC1N

Column: 41467_2023_37537_MOESM7_ESM.xlsx-Feuil1-Unnamed_4
Caption: filtered against a list of genes implicated in DNA damage response (DDR) (Supplementary Data **5**)  Supplementary Data 5
Genes (290): AUNIP, AURKA, AURKB, AXIN2, BABAM1, BABAM2, BACH1, BAK1, BARD1, BAX, BAZ1A, BCCIP, BCL2, BCL2L1, BCL6, BIVM-ERCC5, BLM, BMF, BOD1L1, BRAT1, BRCA1, BRCA2, BRCC3, BRIP1, BRSK1, BTG2, CALM1, CAMKMT, CARD16, CARM1, CASP2, CASP3, CASP9, CBL, CBX8, CCAR2, CCDC88A, CCL7, CCNA2, CCNB1, CCND1, CCNE1, CCNE2, CCNH, CDAN1, CDC14B, CDC25A, CDC25C, CDC34, CDC42, CDC45, CDC5L, CDC6, CDC7, CDCA5, CDK1, CDK2, EXO5, EYA1, EYA2, EYA3, EYA4, FAAP100, FAAP20, FAAP24, FAF1, FAM111A, FAM168A, FAN1, FANCA, FANCB, FANCC, FANCD2, FANCE, FANCF, FANCG, FANCI, FANCL, FANCM, FBH1, FBXO31, FBXO4, FBXO5, FBXO6, FBXW7, FEM1B, FEN1, FGF10, FGFR1, FIGN, FIGNL1, FIGNL2, FMN2, FMR1, FOXM1, FOXN3, FOXO4, FTO, FZR1, GADD45A, GATA3, GDF2, GEN1, GGN, GIGYF2, GINS1, GINS2, GINS3, GINS4, GLI1, GLI2, GML, GMNC, GMNN, GNAT1, GNB1, GNGT1, GPR52, GPR88, GPS1, GPX1, GRB2, GRK1, GRK4, GRK7, GRWD1, GTF2H1, GTF2H2, KASH5, NEK11, NET1, NFATC4, NFIA, NFIB, NFIC, NFIX, NFRKB, NHEJ1, NIPBL, NMT1, NMT2, NOC2L, NONO, NOP53, NOX4, NPAS2, NPLOC4, NPM1, NPM2, NSD2, NSMCE1, NSMCE2, NSMCE4A, NT5M, NTHL1, NUCKS1, NUDT1, NUDT16, NUDT16L1, NUGGC, NUP98, OGG1, OPN1LW, OPN1MW, OPN1MW2, OPN1MW3, OPN1SW, OPN3, OPN4, OPN5, ORC1, ORC2, ORC3, ORC4, ORC5, ORC6, OTUB1, PAGR1, PALB2, PARG, PARK7, PARP1, PARP2, PARP3, PARP4, PBK, PCBP4, PCLAF, PCNA, PCP2, PDE6A, PDE6B, PDE6G, PDS5A, PDS5B, PEA15, PHF1, PIAS4, PIDD1, PIERCE1, PIF1, RPA3, RPA4, RPAIN, RPL26, RPS27A, RPS27L, RPS3, RRH, RRM1, RRM2, RRM2B, RS1, RTEL1, RTF2, RUVBL1, RUVBL2, SAG, SAMHD1, SDE2, SEM1, SENP2, SET, SETD2, SETMAR, SETX, SFN, SFPQ, SFR1, SFRP1, SFRP2, SHLD1, SHLD2, SHLD3, SHPRH, SIN3A, SIRT1, SIRT6, SLBP, SLC30A9, SLC31A1, SLF1, SLF2, SLFN11, SLX1A, SMARCAD1, SMARCAL1, SMC1A, SMC3, SMC5, SMC6, SMCHD1, SMG1, SMUG1, SNAI2, SOX4, SP100, SPATA22, SPIDR, SPIRE1, SPIRE2, SPO11, SPRTN, SSBP1, SSRP1, STAG2, USP10, USP28, USP3, USP37, USP43, USP45, USP47, USP51, USP7, UVSSA, VCAM1, VCP, WAC, WAPL, WAS, WDHD1, WDR18, WDR33, WDR48, WDR70, WDR76, WIZ, WRAP53, WRN

Column: 41467_2023_37537_MOESM7_ESM.xlsx-Feuil1-Unnamed_5
Caption: filtered against a list of genes implicated in DNA damage response (DDR) (Supplementary Data **5**)  Supplementary Data 5
Genes (279): AUNIP, AURKA, AURKB, AXIN2, BABAM1, BABAM2, BACH1, BAK1, BARD1, BAX, BAZ1A, BCCIP, BCL2, BCL2L1, BCL6, BIVM-ERCC5, BLM, BMF, BOD1L1, BRAT1, BRCA1, BRCA2, BRCC3, BRIP1, BRSK1, BTG2, C14orf39, CALM1, CAMKMT, CARD16, CARM1, CASP2, CASP3, CASP9, CBL, CBX8, CCAR2, CCDC88A, CCL7, CCNA2, CCNB1, CCND1, CCNE1, CCNE2, CCNH, CDAN1, CDC14B, CDC25A, CDC25C, CDC34, CDC42, CDC42BPA, CDC5L, CDC6, CDC7, CDCA5, CDK1, CDK2, EXO5, EYA1, EYA2, FAAP100, FAAP20, FAAP24, FAF1, FAM111A, FAM168A, FAN1, FANCA, FANCB, FANCC, FANCD2, FANCE, FANCF, FANCG, FANCI, FANCM, FBH1, FBXO31, FBXO4, FBXO5, FBXO6, FBXW7, FEM1B, FEN1, FGFR1, FIGN, FIGNL1, FIGNL2, FMN2, FMR1, FOXM1, FOXN3, FTO, FZR1, GADD45A, GATA3, GDF2, GEN1, GGN, GIGYF2, GINS1, GINS2, GINS4, GLI1, GLI2, GML, GMNC, GMNN, GNAT1, GNB1, GNGT1, GPR52, GPR88, GPS1, GPX1, GRB2, GRK1, GRK4, GRK7, GRWD1, GTF2H1, GTF2H2, KASH5, NEK11, NET1, NFATC4, NFIB, NFIC, NFIX, NFRKB, NHEJ1, NIPBL, NMT1, NMT2, NOC2L, NONO, NOP53, NOX4, NPAS2, NPLOC4, NPM1, NPM2, NSD2, NSMCE1, NSMCE4A, NT5M, NTHL1, NUDT1, NUDT16L1, NUGGC, NUP98, OGG1, OLA1, OPN1MW, OPN1MW2, OPN1SW, OPN3, OPN4, OPN5, ORC1, ORC2, ORC3, ORC4, ORC5, ORC6, OTUB1, PAGR1, PALB2, PARG, PARK7, PARP1, PARP2, PARP3, PARP4, PBK, PCBP4, PCLAF, PCNA, PDE6A, PDE6B, PDE6G, PDS5A, PDS5B, PEA15, PHF1, PIAS4, PIDD1, PIERCE1, PIF1, RPA3, RPA4, RPAIN, RPL26, RPS27A, RPS27L, RPS3, RRH, RRM1, RRM2, RRM2B, RS1, RTEL1, RTF2, RUVBL1, RUVBL2, SAG, SAMHD1, SDE2, SEM1, SENP2, SET, SETD2, SETMAR, SETX, SFN, SFPQ, SFR1, SFRP1, SFRP2, SHLD1, SHLD2, SHLD3, SHPRH, SIN3A, SIRT1, SIRT6, SLBP, SLC30A9, SLC31A1, SLF1, SLF2, SLFN11, SLX1A, SMARCAD1, SMARCAL1, SMC1A, SMC3, SMC5, SMC6, SMCHD1, SMG1, SMUG1, SNAI2, SOX4, SP100, SPATA22, SPIDR, SPIRE1, SPIRE2, SPO11, SPRTN, SSBP1, SSRP1, STAG2, USP10, USP28, USP3, USP37, USP43, USP45, USP47, USP51, USP7, UVSSA, VCAM1, VCP, WAC, WAPL, WAS, WDHD1, WDR18, WDR33, WDR48, WDR70, WDR76, WIZ, WRAP53, WRN

Column: 41467_2023_37537_MOESM7_ESM.xlsx-Feuil1-Unnamed_8
Caption: filtered against a list of genes implicated in DNA damage response (DDR) (Supplementary Data **5**)  Supplementary Data 5
Genes (289): CDK2AP1, CDK5RAP3, CDK7, CDK9, CDKN1A, CDKN1B, CDKN2D, CDT1, CEBPG, CENPS, CENPX, CEP164, CEP63, CERS1, CETN2, CHAF1A, CHAF1B, CHD1L, CHEK1, CHEK2, CHRNA4, CHTF18, CIB1, CINP, CLK2, CLOCK, CLSPN, CNGA1, CNGB1, CNOT1, CNOT10, CNOT11, CNOT12, CNOT2, CNOT3, CNOT4, CNOT6, CNOT6L, CNOT7, CNOT8, CNOT9, COP1, COPS2, COPS3, COPS4, COPS5, COPS6, COPS7A, COPS7B, COPS8, CRADD, CREBBP, CRIP1, CRY1, CRY2, CRYAB, CSNK1E, CTC1, CUL4A, CUL4B, GTF2H2C, GTF2H3, GTF2H4, GTF2H5, GTPBP4, GTSE1, GUCA1A, GUCA1B, GUCA1C, GUCY2D, GUCY2F, H2AC25, H2AX, H3-4, H4C1, HAMP, HCRT, HELB, HELQ, HERC2, HINFP, HMGA1, HMGA2, HMGB1, HMGB2, HMGN1, HMOX1, HRAS, HSF1, HSPA5, HUS1, HUS1B, HUWE1, HYAL1, HYAL2, HYAL3, ICAM1, ID3, IFI16, IGHMBP2, IKBIP, IMPACT, ING4, ING5, INIP, INO80, INO80B, INO80C, INO80D, INO80E, INTS3, INTS7, ISG15, ISY1, JMY, JUN, KARS1, KAT5, KAT7, KCTD13, KDM1A, KDM2A, KDM4D, KIF22, KIN, KLHL15, KRT14, LIG1, LIG3, LIG4, LRWD1, PEDS1-UBE2V1, PIK3R1, PLAGL1, PLK1, PLK2, PLK3, PML, PMS1, PMS2, PNKP, POLA1, POLA2, POLB, POLD1, POLD2, POLD3, POLD4, POLE, POLE2, POLE3, POLG, POLG2, POLH, POLI, POLK, POLL, POLM, POLN, POLQ, POLR2A, POLR2B, POLR2C, POLR2D, POLR2E, POLR2F, POLR2G, POLR2H, POLR2I, POLR2J, POLR2K, POLR2L, PPEF1, PPID, PPIE, PPP1R10, PPP2CA, PPP2R1A, PPP4C, PPP4R2, PPP5C, PRIM1, PRIM2, PRIMPOL, PRKAA1, PRKCG, PRKDC, PRMT1, PRMT6, PRPF19, PSMD14, PSME4, PTGES3, PTGS2, PTMS, PTN, PTPN11, PTPRC, STK11, STK33, STN1, STOML2, STRA8, STUB1, SUMO1, SUPT16H, SWI5, SWSAP1, SYCP1, SYF2, TAF1, TANK, TAOK1, TDG, TDP1, TDP2, TELO2, TENT2, TENT4A, TERF1, TERF2, TERF2IP, TERT, TEX12, TEX15, TFDP1, TFDP2, TFIP11, TFPT, TGFB1, THBD, THOC1, THOC5, TICRR, TIGAR, TIMELESS, TIPIN, TIPRL, TLK2, TMEM109, TMEM161A, TNFAIP1, TONSL, TOP3A, TOPBP1, TP53, TP53BP1, TP53INP1, TP73, TREX1, TREX2, TRIAP1, TRIM13, TRIM25, TRIM28, TRIP12, TRIP13, TRPM1, TRRAP, TSPYL2, TSPYL5, TTC5, TTF1, TWIST1, TWNK, WRNIP1, XAB2, XPA, XPC, XRCC1, XRCC2, XRCC3, XRCC4, XRCC5, XRCC6, XRRA1, YAP1, YY1, ZBTB1, ZBTB38, ZBTB7A, ZFYVE26, ZMPSTE24, ZNF365, ZNF385A, ZNF830, ZPR1, ZRANB3, ZSWIM7

Column: 41467_2023_37537_MOESM7_ESM.xlsx-Feuil1-Unnamed_9
Caption: filtered against a list of genes implicated in DNA damage response (DDR) (Supplementary Data **5**)  Supplementary Data 5
Genes (269): CDK2AP1, CDK5RAP3, CDK7, CDK9, CDKN1A, CDKN1B, CDKN2D, CDT1, CEBPG, CENPS-CORT, CENPX, CEP164, CEP63, CERS1, CETN2, CHAF1A, CHAF1B, CHEK1, CHEK2, CHRNA4, CHTF18, CIB1, CINP, CLK2, CLOCK, CLSPN, CNGA1, CNGB1, CNOT1, CNOT10, CNOT11, CNOT12, CNOT2, CNOT3, CNOT4, CNOT6, CNOT6L, CNOT7, CNOT8, CNOT9, COP1, COPS2, COPS3, COPS4, COPS5, COPS6, COPS7A, COPS7B, COPS8, CRADD, CREBBP, CRIP1, CRY1, CRY2, CRYAB, CTC1, CUL4A, CUL4B, GTF2H2C, GTF2H3, GTF2H4, GTF2H5, GTPBP4, GTSE1, GUCA1A, GUCA1B, GUCA1C, GUCY2D, GUCY2F, H2AC25, H2AX, H3-4, H4C1, HAMP, HCRT, HELB, HELQ, HERC2, HINFP, HMGA1, HMGA2, HMGB1, HMGB2, HMGN1, HMOX1, HRAS, HSF1, HSPA5, HUS1B, HUWE1, HYAL1, HYAL2, HYAL3, ICAM1, ID3, IFI16, IGHMBP2, IKBIP, IMPACT, ING4, ING5, INIP, INO80, INO80B, INO80C, INTS3, INTS7, ISG15, ISY1, JMY, KARS1, KAT5, KAT7, KCTD13, KDM1A, KDM2A, KDM4D, KIF22, KIN, KLHL15, KRT14, LIG1, LIG3, LIG4, LRWD1, PIK3R1, PLAGL1, PLK1, PLK2, PLK3, PML, PMS1, PMS2, PNKP, POLA1, POLD1, POLD2, POLD3, POLD4, POLE, POLE2, POLE3, POLG, POLH, POLI, POLK, POLL, POLN, POLR2A, POLR2B, POLR2C, POLR2D, POLR2E, POLR2F, POLR2G, POLR2H, POLR2I, POLR2J, POLR2L, PPEF1, PPID, PPIE, PPP1R10, PPP2CA, PPP2R1A, PPP4C, PPP4R2, PPP5C, PRIM1, PRIM2, PRIMPOL, PRKAA1, PRKCG, PRKDC, PRMT1, PRMT6, PRPF19, PSME4, PTGES3, PTGS2, PTMS, PTN, PTPRC, STK11, STK33, STN1, STRA8, STUB1, SUMO1, SUPT16H, SWI5, SWSAP1, SYCP1, SYF2, TAF1, TANK, TAOK1, TDG, TDP1, TDP2, TELO2, TENT2, TENT4A, TERF1, TERF2, TERF2IP, TERT, TEX12, TEX15, TFDP1, TFDP2, TFIP11, TFPT, TGFB1, THBD, THOC1, THOC5, TIGAR, TIMELESS, TIPRL, TLK2, TMEM109, TMEM161A, TNFAIP1, TONSL, TOP3A, TOPBP1, TP53, TP53BP1, TP53INP1, TP73, TREX1, TREX2, TRIAP1, TRIM25, TRIM28, TRIP12, TRIP13, TRRAP, TSPYL2, TSPYL5, TTC5, TTF1, TWIST1, TWNK, WRNIP1, XAB2, XPA, XPC, XRCC1, XRCC2, XRCC3, XRCC4, XRCC5, XRCC6, XRRA1, YAP1, YY1, ZBTB1, ZBTB38, ZBTB7A, ZFYVE26, ZMPSTE24, ZNF365, ZNF385A, ZNF830, ZPR1, ZRANB3, ZSWIM7

Column: 41467_2023_37537_MOESM4_ESM.xlsx-Feuil1-Unnamed_8
Caption: copy-number aberrations (CNA) and cluster together in the unsupervised clustering (Supplementary Fig. 1a). The 3**2**  Supplementary Data 2
Genes (103): ABCG5, ACTR8, ANKLE1, AP5Z1, APEX1, ASCC3, ATM, ATRIP, ATRX, ATXN3, AUNIP, BARD1, BRCA1, BRCA2, CDAN1, CHAF1A, CHD1L, CLSPN, CNGB1, CNOT10, CNOT9, COPS5, CYP2R1, DACH1, DCLRE1A, DNA2, DNM2, DNMT3A, DNMT3B, E2F8, EGFR, ERCC4, ERCC6, ERCC6L2, EYA1, EYA4, FAF1, FANCM, FBXW7, FEN1, GIGYF2, GRK1, HMGN1, HRAS, HSF1, HYAL3, ID3, IGHMBP2, IKBIP, INTS7, JMY, KDM2A, KRT14, MAP3K20, MAS1, MCM10, MCM3, MCM7, METAP1, METTL3, MLH3, MRNIP, MSH3, MSH5, MTA1, NBN, NFIC, NIPBL, NUP98, ORC1, ORC4, PDS5B, PIF1, PIK3R1, POLH, POLL, POLQ, PRIM2, PRKDC, PTPRC, RAD21L1, RAD54B, RBL2, RECQL, RECQL4, RFC3, RP1, RRM1, SETD2, SMG1, STK33, TDP1, TONSL, TOP3A, TP53, TRIM28, TRRAP, UIMC1, UPF1, USP43, USP51, ZMPSTE24, ZRANB3
